Paper: PMC10987882
Source: Rummagene, which extracts columns of genes from supplementary tables. Genes are given as human symbols even where the study used another organism, and not in the table's order.

Column: BLOODA_ADV-2023-011425-mmc1.xlsx-Supplementary_Table_8-Unnamed_6
Genes (110): ITPKB NRXN3 KMT2A STAT6 TYK2 NOTCH3 KMT2C CIITA NOTCH2 TMSB4X ID3 IGLL5 H2AC21 ZMYM3 TBL1XR1 MPEG1 BCL2 MTOR NCOR2 MAPK7 BCL11A MYD88 SF3B1 ARID1A SPEN KRT20 FAS CD79A WEE1 BTG1 ZFP36L1 TCF3 CD58 FBXW7 TET2 LYN DDX3X FOXC1 EBF1 EZH2 ATM TNFAIP3 TRAF2 RAG1 CHD2 LRP1B ZNF608 PTPN6 CD79B BCLAF1 IKBKB KLHL6 IRF8 CIC POSTN CXCR4 LRRN3 BCOR PIM1 XPO1 JAK2 BTG2 FOXO1 IRF4 ROBO2 KMT2D BRAF MEF2B ACTB DTX1 CREBBP B2M SGK1 SOCS1 MYC TNFRSF14 UBE2A P2RY8 MED12 MYOM2 EP300 BCL10 KLHL14 KIR2DL1 SLITRK3 FGFR3 CARD11 CD36 NOTCH1 RET DUSP2 KRAS GNA13 CCND3 TSC2 HLA-B NSD2 MAP2K1 PCLO H1-2 TP53 H1-4 CD70 SIN3A EGR2 PRDM1 PIK3CD STAT3 NFKBIE BCL6

Column: BLOODA_ADV-2023-011425-mmc2.pdf-0-Unnamed_0
Genes (11): PRDM1 MYD88 CD79A CARD11 FAS TBL1XR1 CD79B PIM1 SGK1 CREBBP MYC
